Paper: PMC11742068
Gene lists read by software from the paper's tables and supplementary files (Rummagene). Names were converted to human gene symbols, whatever the organism studied; row order is not kept.

Column: 41467_2025_56166_MOESM8_ESM.xlsx-Motifs-ALT_ID
Genes (222): ARNT2 ASCL1 ATF2 ATF3 ATF7 ATOH7 BACH1 BACH2 BATF3 BHLHE40 BHLHE41 BNC2 CEBPG CLOCK CREB1 CREB3 CREB3L4 CREM CTCF DBP E2F6 EGR1 EGR2 EGR3 EGR4 EHF ELF1 ELF2 ELF3 ELF4 ELK1 ELK3 ELK4 EMX1 EMX2 ERF ESX1 ETS1 ETS2 ETV1 ETV2 ETV3 ETV4 ETV5 ETV6 ETV7 EVX2 FERD3L FEV FLI1 FOS FOSL1 FOSL2 FOXA1 FOXA2 FOXA3 FOXB1 FOXC1 FOXC2 FOXD2 FOXD3 FOXE1 FOXF2 FOXG1 FOXK2 FOXO4 FOXP1 FOXP2 GABPA GMEB2 GSX1 HAND2 HES1 HES2 HES5 HES6 HES7 HEY1 HLF HOXA1 HOXA2 HOXB4 HOXC4 HOXD3 HOXD4 IKZF1 IRF2 IRF3 IRF4 IRF5 IRF6 IRF7 IRF8 IRF9 JDP2 JUN JUNB JUND KLF1 KLF10 KLF11 KLF12 KLF13 KLF14 KLF15 KLF16 KLF17 KLF2 KLF3 KLF4 KLF5 KLF6 KLF7 KLF9 LHX6 MAFK MAX MAZ MEF2A MEF2B MEF2C MEF2D MEOX2 MITF MLX MLXIPL MNT MXI1 MYC MYCN NEUROD1 NEUROG2 NFE2 NFIL3 NFYA NFYB NFYC NHLH1 NHLH2 NKX6-1 NR2C2 NR5A1 NR6A1 ONECUT3 PATZ1 PBX3 PDX1 PHOX2A PHOX2B PKNOX1 POU1F1 POU2F1 POU2F2 POU2F3 POU3F1 POU3F2 POU3F3 POU3F4 POU5F1 POU5F1B PRDM1 PRDM9 PRRX2 RAX RFX1 RFX2 RFX3 RFX5 RFX7 RREB1 RUNX2 SATB1 SIX1 SIX2 SOHLH2 SP1 SP2 SP3 SP4 SP5 SP8 SP9 SPDEF SPIB SPIC SREBF1 SREBF2 SRY TCF12 TCF3 TCFL5 TEF TFAP4 TFE3 TFEB TFEC TGIF2 TGIF2LX TGIF2LY USF1 USF2 XBP1 ZBED1 ZBED2 ZBTB7A ZFP14 ZFP42 ZIM3 ZKSCAN3 ZKSCAN5 ZNF143 ZNF148 ZNF211 ZNF257 ZNF263 ZNF281 ZNF324 ZNF354A ZNF460 ZNF530 ZNF740 ZNF76
